Paper: PMC5340084
Gene lists read by software from the paper's tables and supplementary files (Rummagene). Names were converted to human gene symbols, whatever the organism studied; row order is not kept.

Column: oncotarget-07-66328-s002.docx-1-Nearest_Gene
Caption: [15]. In total, the discovery and replication stages included 11,183 cases and 16,400 controls (**Supplementary Table 1**)
Genes (12): NXPH1, DUSP7, CTRB1, FAM227B, KLF5, NR5A2, TERT, SLC39A11, RSPO3, LRP1B, ARL6IP6, IL22RA1
